Paper: PMC3214889
Source: Rummagene, which extracts columns of genes from supplementary tables. Genes are given as human symbols even where the study used another organism, and not in the table's order.

Column: 1752-0509-5-173.pdf-1-SGD_Name; 1752-0509-5-173.nxml--SGD_Name
Caption: physical interactions concerning complex III (core proteins, supernumerary proteins and assembly factors, see Table **1**)  List of the proteins of complex III (input list)RIP1CYT1COBCOR1QCR2QCR6QCR7QCR8QCR9QCR10CYT2BCS1CBP3CBP4BCA1MZM1
Genes (9): SYCP3, UQCRC2, UQCC1, UQCRH, UQCR11, CXCL13, UQCRQ, UQCRB, UQCR10
